Gene lists read by software from the paper's tables and supplementary files (Rummagene). Names were converted to human gene symbols, whatever the organism studied; row order is not kept.

Genes (2242): YES1, GPER1, GRIN2A, HDC, DCN, IL12A, TNFSF10, GJC3, COX4I1, TACR2, HADHA, HSD17B7, LRRK2, NR1H3, CACNA1C, CACNA1G, CHRNA4, CA5A, NEU2, PARP3, SLC15A3, MMAA, TACC3, TUBB2A, SRMS, CACNA1I, MTHFR, PAK5, CDK5R1, USP2, NFKBIA, AHR, IRAK4, KYAT1, CYP2C19, ITPA, PTGS1, DYRK1B, CYP51A1, ADK, NTSR1, SLCO1A2, AKR1C3, CYCS, ATP1B1, CYP4A11, PRKAA2, ALKBH3, BCHE, THNSL1, SLC5A1, SLC10A2, AKR1C2, PRKAG2, PTPN2, GCGR, SLC19A3, KCNN2, SLC25A12, UCP2, AURKB, PDGFRA, PYGM, CARM1, CAMK2A, CAMK1D, NDUFB2, CALR, KCNMB4, PRKCQ, KCNK12, PPP2CA, SCN3A, ACAT1, BCL2, GSTK1, ALDH18A1, PTPRS, MMP9, MAPK7, FGFR4, MGLL, KCNV2, CYP19A1, SLC7A11, STAT1, ASPA, NR1H4, POLE3, CYP1B1, CDK7, KDM1A, HSD11B2, ATP1A1, F2RL1, CSNK1G2, RSL24D1, CA6, DRD2, HLCS, DHRS3, MMP16, HDAC7, RHO, LDHAL6B, RPL23A, OAZ2, PLAU, CKMT2, P3H1, CNR1, NEDD4, PRSS1, STK17A, CYB5R1, PLOD1, KCNK1, ACADS, ADCY1, APH1A, BRS3, TACR3, SCD, ALDH1A3, GPI, CACNG7, S1PR5, VCP, IRF3, SYK, CYP11B1, PRKAR2B, REN, SLC6A7, LTB4R2, GM2A, CFD, CEL, SMPD1, NFKB1, MAT1A, MIF, NR5A2, ALDH9A1, PKD2, PLEKHA1, LDHAL6A, FBP1, SV2A, KCNH3, FPGS, SLC6A9, COX6B1, INPP5D, CBFB, PAK4, ROS1, COXFA4L2, ATP5PB, ADORA3, NDUFB7, KHK, SLC6A5, ESR1, PI4K2B, CLCN7, FASN, SLCO2B1, GNMT, KARS1, ADRB1, PSMB10, LCT, HK2, MTTP, PPIF, THRA, CDK4, S100A12, ZACN, GPR55, GPX5, REG1A, GAST, NEK11, RBP3, UTRN, A2M, OPRK1, NTRK2, GABRP, CALCR, PRKAA1, INS, STS, F7, PADI3, AZGP1, CRY2, BAZ2B, GRIA3, ABL1, GNAS, RAMP1, NAGS, ERO1B, SLC25A6, PRKAR1A, ARPC5, GLP1R, HAGH, WARS2, ARPC2, RBP4, PDHB, PSMB6, CCR5, KDM6A, EPHA2, POU2F2, SLC6A8, BGLAP, CCNE1, PDE9A, NDUFA3, HCAR1, GPR17, KCNQ3, SLC16A2, BST1, COX6C, TAOK2, ADH4, GAPDHS, CYBA, ANXA1, PLCG1, CHRM3, NR2C2, CALY, AVPR2, ALDH3B2, MYH2, LCK, HMOX1, MTHFD1, HTR4, PDE6A, WDR5, GNG2, BDH1, SENP2, PARS2, SLC6A1, HIBADH, NTSR2, HTR3B, MOCOS, PYCR2, ATP1B3, MBL2, HTR1E, CCR2, SLC13A3, FOLH1, CMA1, RALB, NCOA2, CPT1B, KCTD12, NUAK2, TNFSF13B, SOD2, CYP26A1, GATB, WASL, CA11, MGMT, ALB, ALDH4A1, RTCB, ME2, HABP2, AXIN1, PIM2, GPR18, CYSLTR1, PRNP, PDK2, ACVR1B, GCDH, CDC25C, CATSPER2, THBD, PLA2G7, CD38, TGM2, LCMT2, ITGAL, PRMT1, SLC12A3, GLI1, ITGB2, SLC22A8, P2RY10, KCNH5, EHMT1, NDC80, TRHR, ACY1, PI4KA, AASS, TNK1, SDS, PADI6, TPMT, GPT, FABP4, MTAP, PSMB5, SLC7A2, KCNJ4, SLC25A10, MT-ND3, ITPR2, PDE3A, KYAT3, AKR1B1, SAA1, IARS2, ESR2, NDUFB3, ACADM, CYP2C18, NDUFA6, MGST3, FOLR3, LPA, CDO1, FDPS, F2, EHMT2, HPGD, TUBB3, UGDH, MGAM, GJA3, SIGLEC1, ALDH7A1, PDE6G, POLE2, TOP2B, SLC2A4, CXCR2, IMPA1, KCNJ13, AADAT, CACNA1A, FGFR2, GRK2, CYP11B2, ALDH1A1, CHRNA9, UBA3, SDSL, HTR1B, SLC7A4, ALDH6A1, SRPK2, CYP2J2, SLC25A5, PRKAB2, GRIN1, NDUFS1, SLC2A1, MGST1, MCL1, PAK3, FGF1, TUBE1, FFAR1, SLC6A11, SLC22A12, MTFMT, OXER1, GGCX, IL3, ABCA1, STAT5B, SLC25A22, TLR1, MMP24, CXCR1, TH, NR3C1, ASS1, GJC1, GPT2, KCNE1, HCAR2, AFG3L2, AURKA, GSTM1, TUBA3D, GSTP1, PLK2, LIAS, NR0B1, USP9X, KCNA3, HBB, TP53, DNMT3A, FXYD2, NNT, LIG3, HLA-A, JUN, GJA8, PDE3B, FGB, ABCB1, SIRT1, SCNN1D, PRKX, KDM3A, GSTM3, ACSL4, MAPK9, ENTPD3, XIAP, MERTK, GUCY1A2, CHRNA3, GCK, NARS2, KCTD16, MTNR1A, ATP4A, FPR2, TGFBR1, KCNA10, RAPGEF3, COL1A1, CXCL8, HAL, ADRA2B, ESRRA, CACNA1B, NDUFS2, HDAC9, NAGK, IMPDH1, ATR, ROCK2, ENPP2, GHR, S1PR2, KDM4E, CDK15, TNNC1, DNMT1, B4GALT1, KCNJ15, TPH2, GLS2, RNPEP, SLC5A3, NTRK1, MT-CO2, LTC4S, ACTR2, CRBN, TRPA1, AR, FURIN, TSPO, PTGER4, IL6, RET, GJE1, PROC, SULT2B1, UGT1A9, KCNQ5, CXCL2, RDH5, KCNA5, GPD1, GJB1, DHRS4, FFAR3, P2RY11, CHRNB1, PTGER1, PCYT1A, PPIC, KCNH8, NDUFA13, TYK2, GANC, GABRG1, GJB4, NAT10, VCAM1, CAMLG, MAN2A1, TNKS2, CACNA1E, SLC46A1, SCN2B, FTCD, SLC16A3, NTRK3, KCNG4, CATSPER3, PROZ, AOC1, SIGMAR1, MMP20, MAP2K1, AURKC, KCNK4, SELL, NMBR, KCNK2, TLR2, CES3, NPEPPS, NDUFS3, PDHA1, CDK3, NFS1, PHYKPL, KRT12, RARG, PDE1C, S1PR1, PLCB3, CDC25A, SLC15A2, KCNMB3, KCNN4, ACVR1, SLC6A13, APEX1, SLC52A2, LRAT, HSPA5, ACVRL1, HCN1, HDAC11, MTR, POMC, PGF, RENBP, CREBBP, SLC22A11, ACE, GJD4, MT-ND6, EP300, SLC12A4, KCNJ11, TAT, NDUFS5, GABRB1, FDFT1, UCP1, OGFOD2, NDUFB8, EPHA8, KCNB1, PSMB4, ASIC2, TRPV5, DGKA, ASL, LHCGR, CYP11A1, CCKAR, UGT3A1, DBI, TACR1, LPAR1, GRIK3, PNKP, PPAT, SIK1, HDAC5, TNFSF11, KLF4, PDE2A, P2RY1, ACTB, ACSS2, KCNA1, AKT2, GRIN3B, LPAR3, SERPINC1, ERBB4, OTC, CHRM5, KDM5A, MMP8, PTGES, RGS4, ATP5F1D, KCNC4, BLVRB, PC, POLA1, RAB9A, BRDT, ORM1, TUBB1, MALT1, TRPM6, MDM2, MAP3K1, MAP3K7, MCHR1, CA10, RDH11, LY96, CDA, GSTA3, HAO1, ALAS1, CYP2D6, VKORC1, GJB2, IL4I1, APP, PRDX5, SFRP1, KCNJ14, RFK, CHRNA5, BIRC2, BCAT2, PSEN2, NISCH, SMYD2, RETSAT, GABRQ, AGXT, HBA1, USP1, ALDH1A2, NADSYN1, CHRNB3, CMPK1, FLT1, CACNG5, CPA2, GUCY1B1, KCNA4, RIPK1, DNM2, HSD11B1, HSPA1A, BRD2, KAT2B, DLG4, ARPC4, GSTZ1, KRAS, KCNS1, KEAP1, FADS1, PLA2G4A, RPL10L, FLT3, TK2, HMGB1, YARS1, SLC29A4, CYB5R3, MMP7, PRMT6, ADRB3, PSMA2, ALDH3B1, ESRRB, SLC5A8, PTGS2, ACLY, IFNG, NRAS, HMOX2, GRK3, KCNK13, PLCD1, PRKCA, LTB4R, S100B, POU5F1, SCN2A, GJD2, PSENEN, RAD51, ATP5F1C, PREP, DPP4, ARG1, IVD, GP9, OAZ3, CHRNA1, KDM5C, TGFB1, MAP2K5, PHF8, SLC18A3, LYZ, GLS, BCL2L2, SLC16A5, FKBP1A, GJB5, MAP2K7, PDK1, HDAC1, MMP11, SSTR4, CYP1A2, ACTA1, KCNMA1, SHMT2, CLCNKB, SEPSECS, ESD, ADSS2, TLR9, CPT2, KIT, TUBA8, ACE2, ADH7, NDUFB10, CATSPER1, CHRNA10, IGSF10, PFAS, CYP7A1, CSF2RB, DKK1, SLC15A4, AZIN2, GGPS1, PLA2G1B, KCND2, PDE10A, GAD1, ASPH, CANT1, GSK3B, IMPDH2, SIRT3, ADORA2B, PPP2CB, PKN2, SH2B3, P2RY2, KCNH1, NR3C2, ANPEP, GOT2, ALAS2, SLC23A2, CYP3A7, ELOVL4, CYSLTR2, GPR39, MAPKAPK2, ELANE, STMN4, CAMK4, GPR12, ACACA, PDXP, F12, GLB1, WARS1, SEC14L2, VARS1, BCR, PDE6H, HIBCH, SUCLG1, ITGA2, APRT, GABRE, CRAT, KCNC3, NT5E, ABCC8, BAZ2A, PKD2L1, B3GAT1, CLCNKA, CACNA1S, B4GALT4, BRPF3, PSMD2, PANX3, IDH2, PTGER2, NPY2R, KCNJ3, AQP1, FDXR, SGPL1, ABL2, AKR1D1, ACO2, GABRR3, TRDMT1, CACNA1F, SHH, MC1R, RAPGEF4, PSMB2, RDH12, GUCY2C, GPRC6A, MSMO1, TYRO3, NDUFS4, OPRL1, MAP2K2, DRD1, POLE, PDE1B, CTSD, KIF11, AHCY, ACSL3, MGST2, MAPK13, CA7, CYP1A1, MAT2A, TNKS, CDK1, GJA4, PLOD2, SOD1, PAPOLA, MT-CO3, PDHA2, GJA5, USP7, HTR7, CCND1, GRM4, GATM, AMY2A, PCYT1B, GLRB, HTR5A, CACNG2, EGLN2, KAT2A, GNRH1, CHD1, PRKCH, CHEK1, GRIK5, PLA2G2E, CKM, ESRRG, ELN, MAOA, USP10, RRM1, BIRC7, SLK, BMP1, MELK, PIK3R3, SULT1E1, SSTR5, SLC6A3, AMHR2, CLK3, LAP3, MTRR, RORC, MST1R, ASIC3, GRIN3A, NFATC1, KCNV1, KCNS3, SLC6A12, SLC1A6, ACY3, PARP15, GSTO2, COXFA4, CA4, ACADSB, CYP3A4, CXCR4, IL5RA, CAMK2G, LIPF, CYP2B6, STK17B, SLCO1C1, CHRNB4, PLCL1, JAK2, EPHB4, GET3, TARS1, COX5B, LIMK1, CA9, TERT, NAE1, RPS6KA2, FNTA, MMUT, CLK4, CRYZ, EPHA6, GFER, METAP2, CHRNB2, GLRX2, MAPK8, RPL15, BTK, TUBA4A, GPR84, STK33, P3H3, ANO1, CYBB, HSD17B6, NDUFS7, PDE6B, BACE1, CD44, LDHB, MRGPRX1, LIF, GRIN2C, CA14, HIF1A, SIRT5, PKD1, IL10, FRK, ATP5F1A, PSMA8, KCNK9, EPHB6, ABCG2, RIDA, RAC2, SLC1A3, IL1B, PDPK1, AMT, CLCN3, LARS2, HCRT, PCCA, GRM5, B4GALT2, HTR3A, FGFR1, CENPE, MAP3K2, GRIK1, ADA, GSTA1, ACVR1C, KCND1, OXTR, SRD5A2, NOX4, MMP12, BDKRB1, RPS6KA1, SERPIND1, DPEP1, SLC16A4, PPIH, ABCB4, ATP2A1, ME3, ALOX5AP, KCNK18, ADRA1A, EPHB3, ITGB1, PSMA4, PLD1, STK10, GLUD1, LYN, PECR, VDAC2, TXNDC12, BCL2L1, UGCG, SCN1B, CHRNG, EPAS1, SCN3B, NDUFA9, PRLR, HAPLN3, LIG1, ADRB2, EIF2S1, PIK3CB, HGS, NEUROD1, CSNK1D, CALM1, DNPEP, NCF1, MET, MC4R, EPHA7, SLC38A3, EED, MMP14, SLC2A2, PKIA, DAGLB, VKORC1L1, PRKACA, ALOX12, NDUFB1, GRM8, TRPM3, TTR, TRPM8, SLC5A6, GPR35, PPM1D, KCNS2, NOS1, KDM4B, MMP25, GSTA5, DDAH2, PRKG1, PIKFYVE, AKR1B10, RYR1, SLC1A2, SMN1, GABRR2, PIK3R2, RNASE3, DHH, ARAF, ARPC3, CTSB, KCTD8, TUBB, GSK3A, CTNNB1, SCN11A, HCN3, RYR3, NLRP3, RPL13A, PLPBP, PIK3C3, AGTR1, CA13, ADGRG3, KCNQ2, G6PD, MTNR1B, HDAC2, CYP21A2, ADH1A, PLA2G6, VWF, CHEK2, SOAT2, SUCLA2, ABCG1, CCR4, PANX1, MAP3K8, HDAC6, TRPC7, DDC, IDO1, ATP1B2, CDKL2, P2RX3, ICAM1, IL17A, BIRC5, SMOX, GGT1, EEF2, SLC25A2, KCNN3, SLC12A1, HINT1, ARG2, NSDHL, ALDH1L1, BIRC3, EHHADH, SLC47A2, UBE2N, P2RX4, MMP17, NDUFV2, KCNA6, ADH1B, CHRM4, PI4K2A, LIPE, RARRES1, SLC16A8, GABRA5, PLK1, SORD, RARB, PDE1A, PON1, CFTR, NDUFA12, CTDSP1, PHGDH, CA2, SUCLG2, FFAR2, PPARA, PRKAG1, HSD3B2, CDC7, RALA, GJA10, HTR2A, S100A4, GJA9, FYN, NCOR2, DHODH, MAPK1, P3H2, GRID1, CDK9, LDLR, PNPO, KRT7, CYP2A13, AMD1, ABCC9, GLUD2, PLAT, CCL7, GPR119, HDAC10, SLC16A7, OXGR1, RELA, P2RY12, SHBG, DPYD, RXRA, CACNG6, PCTP, DHCR7, PKM, PTPN11, CRH, SDHB, CTH, EPRS1, TUBA3E, PTPN4, SLC6A4, PTPN1, MMP21, LPAR2, EIF2A, C1R, PTK6, KYNU, GLYATL1, GLRA1, AARS1, ALK, SLC25A15, WNT5A, EPX, KCNB2, FPR1, TLR8, OXT, HADH, ACP1, PAM, NT5C2, GALE, NPY1R, ITPR3, TLR7, CYP17A1, P2RX7, TRPC1, CALCRL, HPRT1, TAC1, PKMYT1, SMS, HCRTR2, WEE1, ADRA2C, TSSK1B, CTSV, LTF, GRIA4, DLD, ARF1, GRID2, CTPS1, GRM7, FLNA, GFUS, CDH5, HCN4, FGR, CDK6, SSTR2, HSD17B2, P4HB, PSMA6, ZNF215, PTGR2, NOX1, OPLAH, SRF, ABAT, ATP2A2, DGAT2, SLC12A2, TLR3, TYMS, CACNB1, PSMA7, GABRB2, MMP15, CACNB2, RPL23, GRIK2, MAP4, CA5B, DRD4, GRM2, XDH, LSM6, KCNH4, OAZ1, IDE, RPS2, SGK1, KCNMB1, JAK1, HSD17B3, PGRMC1, CPQ, GSTA4, CDC42, CLK1, CD274, SLC1A5, IHH, PNLIP, NDUFS6, AMY1A, MMP28, MC3R, INCENP, PAH, CDKN1A, HSP90AA1, SEC14L4, S1PR4, FNTB, CPB1, MAP3K11, ACACB, CSNK1E, NPPB, PYCR1, KCND3, TRPV1, GABRG2, COX5A, GPR143, UCKL1, GAMT, CHAT, ASRGL1, SLC13A1, PTPMT1, YARS2, LSS, GLRA3, DMD, HDAC3, EPHA10, ABHD6, HSPA8, ADAMTS5, MT-ND4L, P4HA2, MAPK12, SLC6A2, CA3, SERPINA6, MT-CO1, PASK, PGD, ALDH2, NDUFA11, HTR1D, ATP6V1C1, INSR, USP13, BMPR1A, EBP, APC, SLC19A1, SLC19A2, HSD17B4, FABP2, NALCN, PRKCI, HSP90AB1, SLC32A1, MAPK14, L3MBTL3, SNU13, CHUK, ATP2C1, KRTAP5-2, ATIC, ACSL1, NPSR1, SCN9A, MDH2, GCLM, SRR, P4HTM, HIPK3, LPL, SMARCA4, PPP3CA, SULT2A1, CCR9, DMPK, SLC37A4, GMPS, SLC15A1, PIK3CA, RPS6KA4, PTPRE, F9, TUBA1B, CES1, MT-ND4, HAO2, HSP90B1, TAS1R2, P2RY13, F10, PDE7B, TPP2, NDUFC2, MTHFD2, PLAUR, CTSC, KIF18A, CCNB1, ENPEP, RPS6KA6, EDNRB, S1PR3, TRPM7, CACNG3, KCNJ5, MAPK8IP1, HRH1, FAAH, PLCB2, HS3ST3A1, GABRR1, NDUFA8, NDUFA5, RAC1, ERBB2, NDUFA7, MMP2, GRIN2B, LCMT1, SLC25A4, GLYAT, SELE, PIM3, GPX3, SNCA, WWP1, KCNC2, CDC42BPA, TPK1, EGLN1, ITGAV, SLC38A5, CACNB4, SPHK2, ENPP1, MMACHC, NCF4, DDR2, COX7B, CTSF, B4GALT3, DLAT, PDE4A, PPIG, STAT3, ADIPOR2, NQO2, TBXAS1, ROCK1, ALOX15B, S100A13, CYTH2, SLC3A1, LIPT1, KCNC1, TYMP, SLC23A1, CA1, SRD5A1, HASPIN, BMP2, CDC25B, SCNN1B, MC2R, MBTPS1, CD55, CAD, CCR3, HSD17B1, NAGLU, TLR4, TUBA3C, HBE1, LDHA, CARS1, ACOX1, HIF1AN, H6PD, RRM2, HDAC8, PI3, GPX4, NDUFA10, FFAR4, C8G, KDM6B, GAPDH, HARS1, PCCB, PPARG, MCCC1, DNM1L, GRIA1, HAPLN1, L3HYPDH, GABRB3, CBR1, KCNK6, GABRA1, PAK6, GSTM4, NRP1, OGDH, PYGB, NR1I3, GAD2, COX7A1, MAP3K6, CNR2, EGF, SHMT1, KCNA2, RRM2B, KCNG1, BRD4, GPRC5A, ADSS1, CACNG8, PRC1, GBF1, ATP5F1B, TUBD1, SEC14L3, DRD5, HCAR3, CASP3, ITGB7, GSTO1, VCAN, BLVRA, P2RY4, UCHL5, CSF1, PI4KB, RAF1, KCNG3, ADH1C, SQLE, PTGIR, PDGFRB, EGFR, GRM1, MPL, CXCR3, PTK2, ITGA5, MARK1, SPTLC3, S100P, OAT, PIEZO1, PDXK, GLRA2, TNNC2, NFE2L2, TUBB8, MLNR, MMP23B, PTGDR2, AVPR1B, B2M, ASMT, CTSA, TRPC6, WAS, MMP19, EIF5A, DBH, CCNA2, GSR, PPCDC, NNMT, CYP2E1, CHRM2, DAGLA, LRP2, CA8, GABRG3, HSPB1, NDUFB5, ADAM17, PGGT1B, EIF2AK4, MAP3K10, TRPM5, APH1B, NDUFC1, POR, TXK, TPH1, GRPR, RAC3, TRPV3, TAAR1, GABBR1, PIK3R1, PFKFB3, NAMPT, PLD2, MCCC2, PSAT1, ACTR3, HRH3, FGG, CHIT1, XPO1, KCNJ10, CETP, POLD1, RPL37, PPIA, GLYATL2, RARA, CLCN1, LPAR5, PIP5K1C, SLC5A2, FSHR, FABP6, BLK, DOT1L, HCRTR1, TRPC4, AGXT2, RLBP1, ALPL, ALDH5A1, PDE8B, ERN1, PDE4C, HBG1, IGF1R, CACNA2D2, QDPR, DRD3, BMX, HHAT, HSD17B10, PRMT3, GLDC, RHOA, SLCO1B1, CHRFAM7A, MAPK3, TUBA1A, TRPM4, EGLN3, GAK, ALDH3A1, GPX7, MAP3K5, PPARD, ACHE, GSTA2, UTS2R, ALDH1B1, SCN10A, RHOC, PSMB11, KCNJ8, PAK1, MYBPC3, AQP9, NR1H2, JAK3, ERBB3, L3MBTL1, GSTM5, ATOX1, CSF1R, GJB6, MAPK10, ADRA2A, CACNA1D, SLC18A2, CYP27B1, NAGPA, SLC7A1, TUBA1C, IL12B, DAO, HMMR, PDE8A, RPL3, GABRD, CDK5, ALKBH2, PADI1, PRKCG, NDUFB9, SLC1A1, MTOR, ATP4B, KDM4C, OGA, CELA1, RGS8, CARS2, NDUFV3, MRE11, ATP1A3, KCNH2, GHSR, OGFOD1, EDNRA, AVPR1A, ADCY5, SDHA, CS, ADIPOR1, BRD3, PDE5A, OPRD1, SELP, DNMT3B, SCNN1G, CTSS, CASR, ATM, NQO1, HSD17B8, PSMB3, NCF2, GABRA6, CKMT1A, M6PR, P2RY6, IDH3B, PDE7A, DCLK2, TGFBR2, GADL1, MT-ND2, RXRB, BBOX1, FDX1, SLC10A1, PRKCE, GRIN2D, MT-ND5, PDE6D, SLC36A1, OPRM1, RNASE1, PSEN1, NARS1, TCF4, GLUL, CLCA1, AKR1A1, SLC47A1, MAP1A, ACAA2, TUBB4A, HCN2, RYR2, GCSH, PORCN, GPX6, SPTLC2, COMT, PLA2G2A, IKBKB, IKBKG, PLCG2, NDUFA1, ME1, HTR1A, PDE4B, MT-ND1, NPR1, COX8A, FAAH2, ARPC1B, GUCY1A1, SLC22A6, SCNN1A, POLR2A, HDAC4, CPS1, FECH, BRPF1, LARS1, NFKB2, NDUFB4, ADAM28, KCNG2, RPL8, NDUFAB1, CTSL, CHRNA2, GNRHR, HTR6, BAAT, CYP2C9, TXN, EPHB1, AIFM1, PTGR1, PSMB8, SLC36A2, ALOX5, PRKCD, TYR, C1QBP, POLE4, QPRT, CLCN2, EPHA4, MMP26, NEU1, PIK3CD, RDH14, CPT1A, FADS2, CACNB3, GPX2, SSTR3, AXL, GABRA2, MPO, TPSAB1, ITGA4, ACAN, GAA, PTAFR, SLC16A1, DGAT1, GLO1, PRKCB, GCAT, DHPS, FLI1, TUBG1, SLC7A8, PYCR3, GABRA3, NDUFA2, DDAH1, BTRC, POLA2, CHRNA6, CPA1, PRKAG3, RBP1, CKB, CDH2, UGT1A6, F13A1, SLC18A1, RPS6KA5, SPTLC1, CRHR1, TREM1, SST, MARK3, PRKAB1, SGK2, NPY5R, HTR2B, CERK, RDH13, ODC1, HMGCS2, TTK, SLCO1B3, USP14, ATP1A2, ITGB6, MYC, GABBR2, CSNK1G3, ADORA1, ATP6V1A, MAN1B1, NOXO1, KCNMB2, FOXM1, GJB3, GJD3, KCNH6, ATP1A4, NUAK1, KAT5, LGSN, HPGDS, CAT, TPO, TEK, SLC1A7, KCNT2, CTSG, ALPG, SI, NDUFS8, RDH8, NR1I2, DDX6, PTGER3, TNK2, ACSS1, NGFR, SCN8A, KCNJ6, SCN4A, SLC9A1, ABCC2, AKR1C4, AKT1, PIM1, KCNA7, FOLR2, CSNK2A1, STK24, ACAD8, PROS1, RPL11, SPR, CNGA3, PADI4, F2R, CATSPER4, SCN5A, SDHC, OXCT2, CBS, BRAF, IDH1, GOT1, PRKCZ, CHRND, TXNRD1, PSMB9, IDH3G, DCK, SGK3, HNMT, LIMK2, AMY2B, SLC29A1, SCLY, PSMA3, PAICS, CACNA2D4, ADH5, DARS1, GRIK4, ALAD, PHYH, CACNA2D3, ANG, TRIO, CACNA2D1, MYLK, CCR1, IDH3A, DHFR, SLC25A13, SLC1A4, AGER, FGF2, CDIPT, PNP, GRM6, SLC8A1, NOS2, KDM7A, TFF2, ABCB11, KCNJ1, RPL19, PSMA5, SPIRE2, PTPN6, EARS2, GPBAR1, UCK2, HTR1F, CHRNE, RPS6KA3, TUBB6, CCL8, ALDH3A2, NCAN, AOX1, GPR139, TRPC3, PSMA1, IARS1, MAPT, PYGL, ITPR1, PARP2, HRH4, SUCNR1, MAP4K5, PRODH, NPBWR1, COX6A2, AKR1C1, PKLR, SCN4B, IL5, HRAS, CRHR2, MDM4, TARS2, CCL2, SRPK1, CA12, SLC7A3, BRD9, TUBB4B, PBRM1, SOAT1, LYPLA1, HCK, NPC1L1, RORB, AKT3, PDE11A, KCNJ12, KCNH7, SMAD2, FGFR3, ACAT2, PTGIS, SLC13A2, PSMB1, ASIC1, BCAT1, BAX, SERPINB3, PKN1, ADRA1B, APAF1, CSNK2A2, CYP3A43, THRB, GART, DDR1, GABRA4, ERO1A, CSNK1A1, SORT1, CSAD, PIK3CG, CCKBR, GLI2, GRM3, UCP3, PDGFD, TOP2A, NCOA1, MME, AADACL2, TMLHE, EIF4G1, SERPINE1, EPHA1, TUBB2B, NUDT1, HNF4A, SLC25A18, GLRX, PDE4D, SLC12A5, GPX8, MRTFA, CDK8, SSTR1, LTA4H, SIRT2, PTK2B, EPHA3, BRD1, PTGDR, PRKDC, PDE6C, TRPC5, NDUFV1, SMO, MMP10, KCNQ4, COX7C, CYP2C8, PRDX2, MUC2, EIF4E, GSS, SLC6A14, RPL26L1, PDXDC1, CASP1, PLK4, KCNN1, KDR, PAK2, INSRR, EWSR1, ADCY2, PPIB, ORM2, TBXA2R, PARP1, HTR2C, PLOD3, DAPK3, CHRM1, FLT4, C5AR1, MYD88, MMP13, MKNK2, MC5R, PSMD1, RPS6KB1, PLG, GBA1, BMPR1B, CREB1, DARS2, BHMT2, IGF2R, KCNK10, MMP1, CYP2A6, MAP2, GANAB, CASP8, OXCT1, SCN1A, TOP1MT, PANX2, LDHC, UGT1A1, HMGCR, KCNK3, RIPK2, CRY1, CACNG1, GRIA2, SLC16A6, FGA, STK4, AGTR2, SLC5A11, EZH2, NR5A1, BHMT, VEGFA, CDK2, GHRHR, ENOX2, NDUFB6, ACKR3, DNM1, NOS3, ANXA5, TOP1, RORA, EPHA5, SMAD3, CYP3A5, DIO1, S100A2, EIF2AK3, SCN7A, SPHK1, MYLK2, CTSK, ITGA2B, MKNK1, MAOB, CACNG4, GJB7, EPHX2, SLC7A9, PADI2, PPP3R2, CHRNA7, PIPOX, MMP27, TRPV4, DYRK1A, PSMB7, ADRA1D, AARS2, CACNA1H, GSTM2, DPP7, PGR, TRPM2, P4HA1, HRH2, HAPLN4, NGF, BDKRB2, HSD3B1, HPN, KDM4A, POLB, MAPK11, SLC2A3, KDM5D, SRC, KCNF1, PRMT5, NEIL1, GSTT1, EPHB2, KCNQ1, CTNS, GPX1, ITGB3, FES, TRPV2, PLK3, PTGFR, MAP3K9, MMP3, S100A1, FCGR1A, ABCC1, KDM2A, GJA1, CSK, PHOSPHO1, ITK, SMURF2, RXRG, ASNS, TNF, GCLC, GJC2, KMO, CALCA, VDR, MDH1, HPD, KCNK15, AOC3, MCOLN3, SDHD, TRPV6, ADORA2A
Column: Table1.xlsx-Table_S13-Unnamed_1

Genes (284): AGXT, ZWINT, SLC2A1, TUBA1C, LAPTM4B, SLC38A1, F12, C8A, FNDC5, ADH1B, CYP2C9, ELFN1, SLC51A, ADH1C, NEK2, CXCL6, PGLYRP2, CXCL8, SLC22A1, AKR1D1, CENPA, A1BG, MOGAT2, SOX4, KCTD17, UBD, AZGP1, CYP2A6, FMO3, SLC10A1, ALDOB, APOA5, POSTN, PFKFB1, TRIP13, S100A6, HMGCS2, KPNA2, ANXA5, NCF2, TEAD2, G6PD, HMGA1, TAT, SFN, CYP8B1, ANXA10, GYS2, KIF2C, NQO1, CDCA8, LCAT, LIF, LECT2, ASPDH, CDO1, SERPINA11, ANO1, PTTG1, TESC, MMD, RAP1GAP, SPINK1, TPX2, CLEC3B, KIFC1, MDK, BHMT, APOA2, GPLD1, SLC2A2, MKI67, ECT2, MASP2, F9, AR, KIF20A, GINS1, HPX, TMPRSS6, LPCAT1, SAA4, EHHADH, DDR1, PTGES, AKR1B10, HPR, SLC1A5, HGFAC, SLC25A47, ATP1B3, AGR2, DEPDC1B, NCAPH, CFHR3, PAFAH1B3, CRP, ADH4, CDC20, CYP2D6, SLC38A3, CEP55, HAO1, NXPH4, CENPM, BACE2, FTCD, CA9, MMP12, PLK1, IER3, AURKB, PFKFB3, HSD17B13, ETNPPL, MMP9, USH1C, GCNT3, S100A9, TOP2A, IL4I1, HSD17B6, CYP2C8, CDT1, DAO, FOXM1, LYPD1, SLC6A12, CDC6, OR2I1, GNMT, EGLN3, F13B, IGSF3, TYMS, C12orf75, TRNP1, TTR, SEZ6L2, MSC, OTC, ETV4, MUC13, CFHR5, KRT23, CYP3A4, CXCL1, UROC1, CYP2E1, THRSP, SLC22A7, PCK1, PYCR1, GAL3ST1, ADH1A, ANG, IGSF23, LGALS3BP, PRC1, AFM, DNASE1L3, AHSG, CCNB2, S100P, TNFRSF21, SULT2A1, CYP2B6, SPP2, FBP1, FABP4, DPYS, GCGR, SPP1, MBL2, CLDN4, ELOVL7, NR1I3, RRM2, CCL20, RGS2, IMPDH1, SLC6A1, APOC1, EPO, SLC6A8, EPS8L3, APOA1, UPB1, KNG1, APOF, BAMBI, GSTA1, SPINT1, KIF4A, CCL16, ASF1B, SPHK1, ACSM2A, TREM2, SLC38A4, CXCL5, HSD11B1, SLC27A5, PLPP2, BDH1, MARCKSL1, COXFA4L3, NRSN2, UBE2C, APOC3, PKM, PRR11, SMOX, TTC36, KRT19, BIRC5, AKR7A3, RDH16, DLGAP5, MELK, NUF2, HP, CAPG, SERPINC1, PITX1, CCNB1, RGS1, HPD, FETUB, PFKP, ACSM5, CD24, SEC14L2, GBA3, C6, HAO2, ANLN, SLC16A3, PLBD1, SLC13A5, GLYAT, DCXR, MYBL2, RTP3, S100A11, RBP4, PON1, NCAPG, CFHR4, SEL1L3, ALDOA, G6PC1, APOA4, HJV, ITIH1, PLG, CYP4A11, MCM2, HRG, HKDC1, CDK1, CYP4F2, CDCA5, CPN2, CYP7A1, DSG2, CPS1, TMEM51, CYP2A7, GLYATL1, CTHRC1, SKA1, CYP1A2, MMP7, PLP2, PHLDA2, ACSM2B, TMEM132A, AQP9, CYP4A22, FDCSP, AP1M2, B3GNT3, UGT2B10
Column: Table1.xlsx-Table_S14-Table_S14_The_result_of_a_meta-analysis_of_differential_gene_analysis

Paper: PMC12627068 (part 2 of 3)
